Paper: PMC13194669
Gene lists read by software from the paper's tables and supplementary files (Rummagene). Names were converted to human gene symbols, whatever the organism studied; row order is not kept.

Column: 41598_2026_46303_MOESM7_ESM.xlsx-Black-modgene
Genes (449): ABCC4, ABLIM3, ACER2, ACTN1, ADD2, ADGRE3, ADH1C, AFF4, AKAP19, ALOX12, ANGPT1, ANGPTL2, ANK1, ANO2, ANO6, AQP1, AQP10, AREL1, ARHGAP21, ARHGAP6, ARHGEF12, ARMC3, ARMCX6, ASAP2, ASB14, ASB17, ASPA, ATXN2, AVPR1A, BCL2L1, BEND2, BEX3, BMP6, BTN2A1, C11orf52, C12orf76, C19orf33, C1orf116, C1orf198, CA13, CA2, CABCOCO1, CABP5, CALD1, CALHM5, CAMSAP2, CAV2, CAVIN2, CBLL1, CCDC78, CD109, CD9, CDC14B, CDH6, CDK2AP1, CEMIP, CETN2, CETP, CFAP161, CHAMP1, CHRNA2, CIAPIN1, CIB2, CIMAP1A, CLEC1B, CLEC4C, CLEC4F, CLU, CMTM5, CNGA4, CNN1, CNTF, CNTNAP3B, COL10A1, COL24A1, COPZ2, CRLF2, CRP, CSN1S1, CTDSPL, CTNNAL1, CTTN, CXCL5, CXCR1, CYB5D2, CYYR1, DAPK2, DCAF4L1, DCAF8L2, DDAH1, DESI2, DMTN, DNASE1L3, DNM3, DOK6, DYNLRB2, DYRK1A, EGF, EGLN3, EHD3, ELOVL7, ENDOD1, ENKUR, ENTR1, EPDR1, EPHB1, ESAM, F13A1, F2R, F8, FAM81B, FAXDC2, FBXO40, FBXO9, FGF1, FGF2, FHIP1A, FHL1, FKBP1B, FNBP1L, FSTL1, GAR1, GATA1, GCSAML, GFI1B, GGTA1, GID4, GJA9, GLRA1, GMPR, GNAZ, GNG11, GP1BA, GP1BB, GP6, GP9, GPR160, GPR21, GPX5, GRB14, GTF2A1L, GUCY1A1, GUCY1B1, GYPB, H2AC13, H2AC6, H2BC11, H2BC21, H3C10, H4C8, HBG2, HEMGN, HFM1, HGD, HIP1, HJV, HKDC1, HOMER2, HOPX, HPGD, IFNA14, IFNA2, IFNLR1, IFT122, IGF2BP3, IGSF10, INSYN2A, INTU, IQUB, ITGA2, ITGA2B, ITGB3, ITGB5, JAM3, KCND3, KIAA0040, KIR3DS1, KLHDC8B, KRT5, KSR2, LAMP5, LAPTM4B, LCN2, LDHAL6A, LGALSL, LGSN, LILRA4, LIMS1, LIMS4, LIPH, LOX, LPAR4, LRP12, LRRC36, LRRD1, LTBP1, LY6G6F, LYZL2, MAB21L1, MAEL, MAOB, MAP1A, MAP1B, MAP2, MAPK10, MAS1, MATCAP2, MAX, MBL2, MBNL3, MBOAT2, MCC, MCMBP, MCUR1, MED12L, MEIS1, MEST, MFAP3L, MFN2, MFSD2B, MGLL, MIA3, MMD, MME, MMP1, MMP7, MMRN1, MOB1B, MORC1, MPIG6B, MPL, MPP1, MSANTD3, MSRB3, MTURN, MYCT1, MYL9, MYLK, NAIF1, NAT8, NCBP2L, NEBL, NEUROD6, NEXN, NFIB, NFKB1, NKAIN3, NLRP7, NPY1R, NRGN, NT5M, ODC1, OLFM3, OPN1LW, OR10G8, OR13C4, OR1S1, OR2C3, OR2W3, OR52R1, OR9A4, OSBP2, P2RY12, P2RY14, P3H2, PA2G4, PACSIN1, PARD3, PARVB, PBX1, PCDHB15, PCSK6, PCYT1B, PDE3A, PDE5A, PDGFA, PDLIM1, PDZK1IP1, PEAR1, PF4, PF4V1, PFKFB2, PGRMC1, PHACTR1, PIP5K1A, PKHD1L1, PLA2G12A, PLAAT1, PLD4, PLOD2, PNLIP, POGZ, POLN, POLR3G, POP1, PPBP, PPP1R14A, PPP1R17, PRDX6, PRKAR2B, PRKG1, PROM1, PROS1, PROX2, PRTFDC1, PRUNE1, PSMA8, PTCRA, PTGS1, PTH2R, PTK2, PTPRS, PTRH1, PVALB, PYGB, RAB11A, RAB27B, RAB32, RAB6B, RAP2B, RBMS3, RBPMS2, RGS10, RGS18, RGS6, RHBDL2, RHCE, RHD, RHOBTB1, RHOC, RIPOR2, RNF11, RUFY1, S100B, SAMD14, SCAMP5, SCFD2, SCML2, SCN9A, SEC31B, SELENOV, SELP, SEPTIN4, SEPTIN5, SERF2, SERPINB10, SERPINB9, SERPINE1, SERPINF1, SH3BGRL2, SH3TC2, SHF, SHROOM4, SI, SLC18A2, SLC24A3, SLC30A8, SLC40A1, SLC41A2, SLC6A4, SLC8A3, SLFN14, SLIT2, SLITRK6, SMIM3, SMOX, SMPD3, SNCA, SNX17, SPARC, SPATA45, SPOCD1, SPRR1B, SPRR2D, SPTB, SPX, SRD5A2, SSX5, ST3GAL4, ST7, STON2, STRIP2, SUCNR1, SYTL4, TAL1, TAX1BP3, TBX22, TCEAL9, TCF4, TDRP, TEF, TFPI, TGFB1I1, TGFB2, TMCC2, TMEM140, TMEM185A, TMEM40, TMEM91, TNFRSF21, TNFSF4, TNXB, TOM1L1, TPM1, TREML1, TRIP10, TRPC6, TSC22D1, TSKS, TSPAN33, TSPAN9, TST, TTC39A, TTC7B, TTF2, TTLL7, TUBA4A, TUBA8, TUBB1, TUBB4B, TXNRD3, UBL4A, UBQLNL, UBR4, UQCC3, USP6, UTS2B, VCL, VEPH1, VGLL2, VIL1, VIPR2, VTCN1, WASF3, WDR1, WDR5, WFDC13, WIPI1, XK, XPO5, ZFAT, ZFPM2, ZNF16, ZNF185, ZNF217, ZNF367, ZNF385D, ZNF521, ZNF619

Column: 41598_2026_46303_MOESM8_ESM.xlsx-Supplementary_Table_4-Unnamed_0; 41598_2026_46303_MOESM8_ESM.xlsx-Supplementary_Table_4-symbol
Genes (1840): A3GALT2, ABCA5, ABCB4, ABCC3, ABCD1, ABCD2, ABHD16A, ABHD4, ABHD5, ABHD8, ABI3, ABLIM1, ABLIM3, ABRAXAS1, ABTB1, ACADS, ACADSB, ACCSL, ACP2, ACRBP, ACTBL2, ACTC1, ACTMAP, ACTN1, ACTN4, ACVR1C, ACVRL1, ADAM9, ADAMTS2, ADAMTS6, ADAP1, ADCYAP1, ADD3, ADGRG6, ADH1A, ADH1B, ADM, ADNP, ADORA2B, ADORA3, ADPRM, ADRM1, AFDN, AGBL2, AGBL3, AGK, AGL, AGMAT, AGPAT1, AGPAT2, AGPAT5, AGTRAP, AIDA, AIF1, AIFM3, AIM2, AK5, AKAP11, AKR1B10, AKR1C2, AKT2, AKTIP, ALDH3B1, ALDH4A1, ALDOA, ALG14, ALG3, ALG6, ALG9, ALMS1, ALOX12, ALOX15B, ALOX5AP, AMIGO1, AMN1, AMY2A, AMY2B, ANAPC1, ANAPC4, ANG, ANK3, ANKEF1, ANKRA2, ANKRD12, ANKRD18A, ANKRD18B, ANKRD30A, ANKRD36, ANKRD36B, ANKRD9, ANKS1A, ANO2, ANO9, ANXA2R, AP2M1, AP3M2, AP5M1, AP5Z1, APBB2, APOA2, APOBEC1, APP, AQP10, AQP3, AQP4, AQP9, AREG, ARF1, ARF3, ARG2, ARGLU1, ARHGAP18, ARHGAP27, ARHGAP6, ARHGEF10L, ARHGEF40, ARID5A, ARL1, ARRDC1, ARRDC4, ARSB, AS3MT, ASAP2, ASB17, ASCL3, ASCL4, ASF1A, ASGR1, ASNS, ATAD1, ATG2A, ATG4D, ATIC, ATM, ATOSA, ATP11B, ATP11C, ATP13A2, ATP13A3, ATP2B1, ATP6AP1, ATP6V0B, ATP6V0C, ATP6V1E1, ATP7A, B2M, B3GNT8, BACE2, BACH2, BAG4, BAIAP2, BANK1, BASP1, BBS2, BCAP31, BCAT2, BCKDHA, BCL2, BCL2L15, BCL2L2, BCL6, BEND2, BEST1, BHLHE41, BICD2, BICRA, BIRC2, BIRC3, BIVM, BLK, BLOC1S1, BLOC1S3, BLTP1, BLVRB, BMP6, BMPR1A, BOP1, BPIFB2, BPY2B, BRIP1, BSG, BST1, BTAF1, BTLA, BTN3A1, BTN3A3, BUB3, C10orf88, C11orf68, C12orf42, C15orf40, C17orf75, C1GALT1, C1QBP, C1orf198, C2, C21orf91, C5orf63, C6orf62, CA1, CA13, CA6, CABP5, CACNB4, CACTIN, CALB1, CALCOCO1, CALD1, CALHM2, CALM3, CAMK2D, CAMKK2, CAPN1, CAPN15, CAPNS1, CAPRIN2, CAPSL, CARD19, CARD9, CARMIL1, CASD1, CASK, CAV2, CBLL1, CBX4, CC2D2A, CCDC124, CCDC141, CCDC190, CCDC191, CCDC196, CCDC70, CCDC85C, CCDC91, CCIN, CCL3, CCL3L3, CCNC, CCND3, CCNT2, CCR3, CCR4, CCR6, CCR8, CD109, CD151, CD163, CD1B, CD1E, CD22, CD24, CD27, CD28, CD2BP2, CD300LB, CD4, CD40LG, CD79B, CD96, CDA, CDC14A, CDC27, CDC34, CDC42EP2, CDC42SE2, CDC7, CDCA7L, CDIP1, CDK16, CDK17, CDK2AP1, CDK2AP2, CDK5, CDK6, CDKN1A, CDKN1B, CDR2, CDRT4, CEACAM21, CEBPA, CEBPB, CEBPD, CEP120, CEP192, CEP43, CEP76, CERS3, CETN3, CFAP141, CFAP251, CFAP68, CFAP97, CFP, CHD7, CHIA, CHKA, CHMP1A, CHMP3, CHMP7, CHP1, CHRNE, CHST11, CHST9, CIAO3, CIDEB, CISD1, CLCA4, CLCN7, CLDN8, CLDND1, CLEC10A, CLEC1B, CLEC2D, CLEC4E, CLEC4F, CLEC5A, CLEC9A, CLIC4, CLIP2, CLNK, CLPB, CLSTN3, CLTB, CLU, CLUH, CLYBL, CMC4, CMIP, CMKLR1, CMTM5, CNKSR2, CNOT3, CNOT6L, CNOT9, CNTLN, CNTNAP5, COA1, COA7, COBLL1, COL28A1, COLGALT1, COMMD3, COMT, COPE, COPS7A, COQ10A, CORO1C, COX18, CPA6, CPNE2, CR2, CRACD, CRAT, CRBN, CRCP, CREG1, CRISPLD2, CRK, CRP, CRTAP, CSF2RA, CSGALNACT1, CSN3, CSRP1, CSRP2, CST1, CSTA, CT83, CTIF, CTSA, CTSD, CTSH, CTTNBP2NL, CUBN, CUL2, CUX1, CWC25, CXCL11, CXCL16, CXCL2, CXCL8, CXCR2, CXCR5, CYB5B, CYB5R3, CYBA, CYFIP1, CYLD, CYP2C19, CYP2S1, CYP4F22, CYP7A1, CYTH1, DAB2, DACH1, DAPK1, DBNL, DCAF16, DCAF8L2, DCAKD, DCTN3, DCUN1D4, DDHD1, DDHD2, DDX10, DDX41, DDX43, DDX50, DDX6, DDX60, DEDD2, DEF8, DEFB128, DENND11, DENND5B, DENND6A, DENR, DEPTOR, DGKA, DGKG, DKK1, DLG4, DMAC2, DNAAF2, DNAH17, DNAJC17, DNAJC19, DND1, DOCK10, DOCK4, DOCK9, DOK2, DOK3, DOK5, DORIP1, DPH5, DPP4, DPPA4, DPY19L4, DPYSL2, DROSHA, DSC1, DSE, DST, DUS3L, DUS4L, DUSP1, DUSP16, DYNLT4, DYNLT5, DYRK2, DZIP3, E2F4, E2F5, EAF1, EBF1, EBLN2, ECH1, ECHDC3, ECI2, EDEM1, EEIG1, EFHC1, EFHD2, EHBP1L1, EHD3, EHD4, EHF, EIF2D, EIF3E, EIF4A2, ELAVL4, ELOB, ELOVL5, ELP1, EML4, ENC1, EPAS1, EPB41L5, EPHA4, EPHX2, EPHX3, ERCC1, ERGIC1, ERGIC2, ERGIC3, ERH, ERICH5, ERMAP, ERMARD, ERMP1, ERP27, ESAM, ESD, ESS2, ESYT2, ETHE1, ETNPPL, ETS1, ETS2, ETV5, EXOC2, EXOSC5, EXOSC9, EXTL3, F13A1, F2RL2, F5, F8, FAABTP, FAAH2, FADS2, FAH, FAM107B, FAM111B, FAM124B, FAM153A, FAM168A, FAM194C, FAM3C, FAM76B, FAM9A, FANCD2, FANCF, FARS2, FARSB, FAXDC2, FBXL12, FBXO25, FBXW5, FCAR, FCER1G, FCGR2A, FCGRT, FCMR, FCRL1, FCRL2, FERMT3, FES, FGD2, FGD4, FGF1, FGF9, FGR, FHOD1, FILIP1L, FKBP5, FKBP8, FLAD1, FLCN, FLOT1, FLT3, FLVCR2, FMN1, FOLR2, FOLR3, FOS, FOXJ3, FOXO3, FOXO4, FOXP4, FPR2, FPR3, FRAT2, FRG1, FSTL1, FUT8, FZD1, FZD2, FZD6, G0S2, G2E3, G6PC3, G6PD, GAB3, GABRG1, GALNS, GALNT2, GALT, GAS7, GATA1, GATA3, GBGT1, GCC2, GCNT4, GCSAM, GET3, GFOD1, GFRAL, GGA1, GIMAP2, GJC1, GLA, GLCCI1, GLIPR2, GLO1, GLS, GLTP, GLUL, GLYR1, GM2A, GMPPA, GNA11, GNA15, GNG7, GNPDA1, GOLIM4, GP1BA, GP1BB, GP5, GP6, GPER1, GPHRA, GPM6A, GPR15, GPR155, GPR174, GPR52, GPR75-ASB3, GPR82, GPRASP1, GPSM2, GPX3, GRAMD1B, GRAMD4, GRB14, GSDMB, GSK3A, GSKIP, GSN, GSPT2, GTF3A, GTPBP10, GYPB, GYPE, H1-2, H6PD, HAAO, HAPLN1, HBEGF, HCST, HDGFL3, HEATR1, HELB, HELQ, HERC4, HERC5, HERPUD1, HGF, HINT1, HIP1, HIVEP1, HIVEP2, HJV, HK3, HLA-DQB2, HLA-DRB3, HLTF, HLX, HMG20B, HMOX1, HNRNPA1, HNRNPA1L2, HNRNPA2B1, HNRNPAB, HNRNPCL2, HOMER2, HOOK1, HOXA9, HOXD8, HPCAL1, HPRT1, HRH4, HRNR, HS6ST1, HSF5, HSPA1A, HSPA1B, HSPA1L, HSPB1, HTN1, HTR7, HYKK, IBTK, ICAM1, ICOS, ID3, IDNK, IDO2, IDUA, IER3, IER5, IFFO1, IFNA8, IFNAR2, IFNGR1, IFRD1, IFT38, IFT57, IFT80, IGF2BP2, IGFLR1, IGIP, IGLON5, IGSF9B, IKBKG, IKZF2, IL10, IL18BP, IL1B, IL1R2, IL1RAPL1, IL2RA, ILK, IMPA2, INPP4B, INPPL1, INSYN2A, INTS6L, IQCN, IQSEC2, IRAG1, IRAK4, IRF8, IRS2, ISM1, ITGA2B, ITGA6, ITGAM, ITGB2, ITPK1, ITPKC, JARID2, JDP2, KAT6B, KCMF1, KCNA3, KCNAB2, KCND3, KCNE3, KCNG2, KCNJ13, KCNJ15, KCNJ2, KCNK6, KCNMA1, KCNMB1, KCNQ5, KCNS1, KCTD12, KCTD5, KDM3A, KIAA0513, KIAA1143, KIAA2013, KIF15, KIF20B, KLF12, KLF9, KLHDC1, KLHL14, KLHL18, KLHL27, KLHL28, KLHL3, KLHL32, KLHL9, KNTC1, KPNA5, KRCC1, KRT18, KRTAP19-4, KXD1, L3HYPDH, LAIR1, LAMB2, LAMTOR1, LANCL1, LARS1, LAT2, LCMT2, LDHAL6A, LDHB, LDLRAD3, LEF1, LEPROTL1, LGALS1, LGALS12, LHFPL2, LHX4, LILRA2, LILRA5, LILRB2, LILRB3, LIMK1, LIMS4, LIN7A, LINS1, LMBRD1, LMBRD2, LMLN, LMO7, LNPEP, LNPK, LNX2, LONRF3, LOXL3, LPAR2, LRBA, LRCH3, LRG1, LRIF1, LRP1, LRPAP1, LRRC18, LRRC25, LRRC31, LRRC59, LRRC74A, LRRD1, LRRN1, LRRN3, LSM8, LTB4R, LUC7L3, LUZP4, LY6G5B, LY6G5C, LY6G6F, LYPLAL1, LYRM7, LYVE1, MACC1, MAD2L1, MAF1, MAFB, MAFK, MAGT1, MAL, MALT1, MAML3, MAOA, MAOB, MAP1LC3B, MAP1LC3B2, MAP2, MAP2K5, MAP3K11, MAP3K3, MAP3K8, MAPK8, MAPRE3, MARCO, MARVELD1, MB21D2, MBD6, MBOAT2, MCCC2, MCF2L2, MCM6, MCOLN1, MCOLN3, MCRIP1, MCUB, MDN1, MEF2B, MEF2D, MEFV, METAP1D, METTL16, METTL2A, MFAP4, MFN2, MFNG, MFSD1, MFSD2B, MFSD8, MGAM, MICB, MICU2, MICU3, MIDN, MIEN1, MIER2, MIF4GD, MIIP, MILR1, MIPEP, MITF, MLF2, MMP1, MMP19, MMS22L, MOB3A, MOGS, MORC3, MORN5, MOSMO, MOSPD3, MPIG6B, MPL, MPP1, MPV17L, MPV17L2, MRC1, MRNIP, MROH6, MRPL50, MRPS14, MRPS2, MRPS21, MRTFA, MS4A1, MS4A3, MSH2, MSLN, MTA3, MTBP, MTERF4, MTF1, MTMR1, MTMR14, MTO1, MTR, MTX1, MTX3, MXD1, MXD4, MYCBP2, MYEF2, MYL9, MYLK, MYO1D, MYO7A, MYOM2, MYOZ2, N4BP2, NACA2, NACC1, NAE1, NAGPA, NAMPT, NANS, NAPEPLD, NAPRT, NAT9, NAV1, NCBP2L, NCF2, NCLN, NCOR2, NCSTN, NDC1, NDC80, NDST1, NDUFAF4, NDUFV3, NELL2, NEMP2, NEO1, NEU1, NEXN, NFAM1, NFIA, NFIL3, NFKB1, NFKBIA, NFKBIB, NFYA, NFYB, NINJ2, NIPAL3, NKAIN3, NKIRAS2, NKTR, NLRP12, NMRK1, NMT2, NOC3L, NOCT, NOG, NOP56, NOX4, NPAT, NPHP3, NPL, NPVF, NQO2, NR1H2, NR3C2, NR4A3, NR5A2, NRCAM, NRGN, NRP2, NSFL1C, NSRP1, NSUN6, NSUN7, NT5DC3, NT5E, NUBP2, NUP133, NUP153, NUP160, ODF2L, OFD1, OGDH, OGFR, OLAH, OLFML1, OLFML2B, OR10A2, OR10G6, OR10G9, OR10H2, OR1I1, OR1Q1, OR2H2, OR2T11, OR2W3, OR4Q3, OR51A4, OR52H1, OR52I2, OR52N4, OR52P1, OR56B1, OR56B2, OR5B2, OR5H2, OR5M3, OR8B3, OR8K5, ORAI3, ORC3, ORMDL1, OSBPL10, OSCAR, OSGEPL1, OTUB1, OTUD4, OVGP1, OXER1, OXGR1, P2RX1, P2RX5, P2RY1, P2RY10, P2RY12, PA2G4, PACSIN2, PADI2, PANX1, PAPSS2, PARD3, PARG, PARN, PARP14, PARP15, PARVB, PASK, PATJ, PAX5, PBX1, PCBD1, PCED1B, PCGF3, PCGF6, PCID2, PCM1, PCMTD2, PCNX2, PCNX4, PCSK6, PCYT1B, PDC, PDE2A, PDE3B, PDE7A, PDE9A, PDK1, PDLIM7, PDS5A, PDZK1IP1, PEAK3, PEAR1, PEPD, PER1, PER3, PFKFB3, PFKFB4, PFKP, PGA3, PGAP1, PGD, PGM2L1, PGS1, PHC2, PHGDH, PHKG2, PHLPP2, PHOSPHO1, PHPT1, PHTF2, PI4K2A, PICK1, PIGK, PIGS, PIGU, PIGX, PIK3R5, PIK3R6, PILRA, PIM2, PIP4P2, PIP5K1C, PKDREJ, PLA2G15, PLA2G4A, PLAAT3, PLAG1, PLAUR, PLBD2, PLCH1, PLD2, PLEKHB2, PLEKHG1, PLEKHG7, PLIN2, PLIN3, PLK3, PLOD1, PLPP6, PLTP, PLXDC2, PLXNA2, PLXND1, PMP22, PNISR, PNOC, PNPLA1, PNPLA6, PNPT1, POLR2E, POMC, POPDC1, PPAT, PPDPF, PPFIBP1, PPIAL4A, PPM1F, PPM1K, PPM1M, PPP1R12C, PPP1R14B, PPP1R15A, PPP2R1A, PPP2R2A, PPP2R2D, PPP3CC, PPT1, PPWD1, PREX1, PRG4, PRICKLE1, PRICKLE3, PRIM1, PRKACA, PRKCA, PRL, PROS1, PRP4K, PRPF39, PRPSAP2, PSAT1, PSD4, PSEN2, PSG4, PSIP1, PSMA5, PSMC3IP, PSMC4, PSMC6, PSME3, PSME4, PTAFR, PTCRA, PTER, PTGIR, PTGS1, PTMS, PTP4A3, PTPA, PTPMT1, PTPN18, PTPRK, PTTG2, PUS7L, PVALB, PYCARD, QSOX1, R3HDM4, RAB1B, RAB20, RAB22A, RAB28, RAB2A, RAB30, RAB31, RAB3GAP1, RAB3GAP2, RAB40C, RAB6B, RAD17, RAG2, RALGPS2, RARS1, RASGRF2, RASGRP1, RASGRP3, RASGRP4, RASSF4, RBBP7, RBCK1, RBL1, RBM11, RBM14, RBM26, RBM47, RBPMS2, RCAN3, RCL1, RCN3, RCVRN, REEP4, RELL1, REPS2, RESF1, RETREG1, RFPL4A, RFX4, RGCC, RGPD1, RGS19, RGS21, RHBDF2, RHCE, RHD, RHOB, RHOH, RHOT2, RHOXF2B, RIBC2, RIC3, RILP, RILPL2, RIN1, RIT1, RLIM, RNASE1, RNASE6, RNF11, RNF144A, RNF144B, RNF150, RNF157, RNF24, RNF26, RNF5, RNH1, RPAP3, RPH3A, RPL21, RPL30, RPL35A, RPL37A, RPL39, RPL9, RPS12, RPS3A, RPS6KA4, RPS6KA5, RPSA, RPTN, RPUSD1, RRAS, RRM1, RRP15, RSBN1, RTKN2, RTL8A, RTN3, RTTN, RUBCNL, RWDD2A, RXRA, S100A11, S100A7, S100P, S1PR1, SACS, SAMD14, SAMD4B, SAP30, SASH3, SATB1, SATB2, SBDS, SCAMP2, SCOC, SCYL3, SDC3, SDC4, SDCBP, SDHAF3, SEC11C, SEC14L5, SEC22A, SEL1L3, SELENBP1, SELENOI, SELP, SEMA3B, SEMA6B, SEMA6D, SENP7, SEPHS2, SEPSECS, SERINC5, SERPINA9, SERPINB6, SERPINB8, SERPINC1, SERPIND1, SESN2, SESN3, SETD9, SF3A2, SFI1, SFXN1, SFXN3, SFXN5, SH2B2, SH3BP4, SH3RF2, SH3TC1, SH3TC2, SH3YL1, SHARPIN, SHISAL2A, SHLD2, SHTN1, SIAE, SIGLEC10, SIGLEC12, SIGLEC16, SIGLEC7, SIGLEC9, SIMC1, SIRPB1, SIRPB2, SIRT2, SIRT6, SKAP2, SLAMF1, SLAMF8, SLC10A5, SLC11A1, SLC12A7, SLC15A3, SLC16A10, SLC16A3, SLC16A5, SLC16A9, SLC17A1, SLC18B1, SLC1A3, SLC24A3, SLC25A19, SLC25A35, SLC25A37, SLC26A5, SLC26A7, SLC27A1, SLC27A3, SLC29A3, SLC2A3, SLC2A9, SLC30A9, SLC35F2, SLC36A1, SLC37A2, SLC38A1, SLC39A1, SLC39A10, SLC43A2, SLC45A4, SLC4A7, SLC5A3, SLC66A1, SLC67A1, SLC68A1, SLC6A12, SLC6A4, SLC75A1, SLC7A6, SLC9B2, SLFN13, SLFN14, SLFN5, SLX1A, SMAD1, SMARCD3, SMC1B, SMCHD1, SMCO3, SMG1, SMIM19, SMOX, SMR3A, SMR3B, SMYD3, SNAPC2, SNCA, SNN, SNRK, SNRPB2, SNRPD1, SNX15, SNX18, SNX20, SNX21, SNX25, SNX33, SOCS3, SOCS6, SOD1, SORCS2, SOS1, SOX4, SP140L, SPA17, SPAG16, SPANXN1, SPARC, SPDL1, SPDYC, SPECC1, SPIC, SPICE1, SPIN2A, SPINT1, SPMIP6, SPNS1, SPOCD1, SPR, SPRED2, SPTBN1, SQSTM1, SRF, SRGAP2, SRP54, SRRD, SRSF3, SSB, SSX3, ST14, ST6GAL1, ST6GALNAC1, ST6GALNAC2, ST6GALNAC3, ST7, ST8SIA1, STAB1, STAC3, STAMBPL1, STAP1, STARD13, STING1, STK32B, STK40, STON2, STRADB, STRBP, STRN4, STS, STT3B, STX11, STX3, STXBP2, STXBP4, STXBP5, SUMO2, SUMO4, SUOX, SUSD4, SYNJ2, SYT11, SYT14, SYTL4, TAB2, TAC1, TADA2A, TADA3, TAF1A, TAF1B, TAF1C, TAF1D, TAF2, TAF4B, TAL1, TAMALIN, TAMM41, TANGO2, TARBP1, TARS3, TAS2R13, TAS2R14, TAS2R19, TAS2R3, TAS2R4, TAS2R46, TAS2R5, TAS2R50, TAX1BP3, TBC1D12, TBC1D15, TBC1D2, TBC1D30, TBC1D32, TBCK, TBKBP1, TBXA2R, TBXAS1, TC2N, TCEA3, TCIRG1, TCN1, TCN2, TCP11L2, TCTA, TDRD5, TDRP, TEC, TEPSIN, TESPA1, TEX10, TFB1M, TFCP2L1, TFPI, TGFB1I1, TGM2, THAP12, THBS1, THEM4, THEMIS2, THNSL1, THOC3, THRB, TIAL1, TICAM1, TIGAR, TIGD1, TIGD7, TIMD4, TIMM13, TIMM17B, TIMP1, TIPIN, TKFC, TLN1, TLR10, TLR5, TM2D1, TM6SF1, TMCC3, TMED6, TMEM106B, TMEM115, TMEM116, TMEM117, TMEM120A, TMEM123, TMEM126B, TMEM127, TMEM150B, TMEM156, TMEM161A, TMEM161B, TMEM168, TMEM175, TMEM200A, TMEM218, TMEM232, TMEM236, TMEM243, TMEM263, TMEM267, TMEM39B, TMEM53, TMEM63B, TMEM67, TMEM87A, TMEM91, TMOD1, TMPPE, TMPRSS11F, TMTC3, TNFAIP3, TNFAIP6, TNFRSF1B, TNFSF13, TNFSF13B, TNK2, TOGARAM1, TOLLIP, TOM1, TOMM40, TOP2B, TOP6BL, TOR2A, TP53TG5, TPD52, TPD52L2, TPH1, TPM1, TPP1, TPST1, TPST2, TRAF5, TRANK1, TRAPPC1, TRAPPC5, TRAT1, TREM1, TREML1, TRERF1, TRHDE, TRIB1, TRIB2, TRIM16, TRIM51G, TRIM59, TRIM61, TRIM69, TRIOBP, TRIR, TRMT10C, TRMT11, TRMT13, TRMT2B, TRPC1, TRPM2, TRPM7, TSC2, TSC22D3, TSEN15, TSGA10, TSHZ2, TSLP, TSPAN14, TSPAN33, TSPO, TST, TTC12, TTC14, TTC3, TTC39C, TTC6, TTC7B, TTN, TTYH2, TTYH3, TUBGCP5, TUG1, TUT4, TWF2, TXK, TXNRD2, TYRO3, TYW2, UBA3, UBA5, UBASH3A, UBE2E2, UBE2M, UBE2T, UBE3D, UBXN6, UGGT2, ULK4, UPP1, URI1, UROS, USB1, USF1, USP34, USP35, USP45, USP46, UXS1, VCL, VDR, VEPH1, VIL1, VIPR1, VNN1, VOPP1, VPREB3, VPS18, VPS28, VPS29, VSIG1, VSIG4, WDFY4, WDR19, WDR27, WDR36, WDR55, WDR76, WDR89, WDTC1, WEE1, WNK3, WNT7A, XCR1, XIAP, XPO4, XRN1, XXYLT1, YAE1, YBX3, YDJC, YIPF2, YIPF3, YJU2, YWHAG, ZBBX, ZBED5, ZBTB14, ZBTB16, ZBTB20, ZC3H11A, ZC3H11D, ZC3H3, ZC3HAV1, ZCCHC18, ZCCHC7, ZDBF2, ZDHHC13, ZEB1, ZFHX3, ZFP57, ZFP82, ZFP92, ZMAT1, ZMYND11, ZNF101, ZNF107, ZNF138, ZNF140, ZNF17, ZNF181, ZNF185, ZNF208, ZNF222, ZNF224, ZNF235, ZNF251, ZNF253, ZNF257, ZNF273, ZNF281, ZNF287, ZNF292, ZNF302, ZNF304, ZNF316, ZNF320, ZNF33B, ZNF345, ZNF366, ZNF385A, ZNF385C, ZNF419, ZNF429, ZNF43, ZNF439, ZNF451, ZNF470, ZNF486, ZNF493, ZNF503, ZNF507, ZNF516, ZNF525, ZNF528, ZNF571, ZNF573, ZNF577, ZNF583, ZNF585A, ZNF586, ZNF587B, ZNF599, ZNF611, ZNF639, ZNF641, ZNF646, ZNF654, ZNF660, ZNF676, ZNF700, ZNF707, ZNF708, ZNF721, ZNF737, ZNF746, ZNF75A, ZNF763, ZNF770, ZNF780A, ZNF780B, ZNF792, ZNF8, ZNF804A, ZNF813, ZNF814, ZNF83, ZNF84, ZNF845, ZNF846, ZNF860, ZNF875, ZNF880, ZNG1A, ZNG1E, ZNRD2, ZZZ3
